Paper: PMC13634896 (part 2 of 2)
Source: Rummagene, which extracts columns of genes from supplementary tables. Genes are given as human symbols even where the study used another organism, and not in the table's order.

Column: mmc15.xlsx-Sheet1-Unnamed_3
Genes (35): ACIN1, ADAR, ARAF, BANF1, CDK11B, CDK7, CDK9, CRMP1, DCX, DEK, DNM1, DPYSL3, DROSHA, ECT2, HDAC1, HMGA1, IGF2BP1, L1CAM, LLGL1, MAP4, MARCKS, MARK2, MATR3, NHERF1, PGK1, PTTG1, PYGB, RB1, RFC1, SRC, SSB, STK39, STMN1, TP53BP2, YAP1

Column: mmc17.xlsx-Table_S17_A-Table_S17
Genes (381): AAGAB, ABCC4, ACSL4, ADIPOR1, ADISSP, AHNAK2, AHR, AKAP9, ANKRD45, ANO5, AP5B1, APLF, ARFGEF3, ARHGEF2, ARL6IP6, ASL, ASPHD1, ASS1, ATP2B3, AXL, BAHCC1, BAMBI, BCAN, BCAT1, BCAT2, BCL2L1, BDNF, BEX5, BHLHE22, BHLHE40, BIRC5, BLM, BMI1, C4orf46, C5orf15, CACNA2D3, CALB2, CALU, CAPN2, CBFB, CBX2, CCDC200, CCDC7, CCNA2, CCNB1IP1, CD55, CD59, CD83, CD99L2, CDC25C, CDC7, CDO1, CDYL2, CENPF, CEP19, CEP55, CERS2, CFAP20DC, CHD5, CHRM3, CIAO2B, CKAP4, CKS1B, CLCN4, CLMP, CNDP2, CNKSR3, CNOT11, CNTNAP3B, CORO2B, CPNE8, CRABP2, CREB3L1, CREB3L2, CSGALNACT1, CSMD1, CSMD2, CSRNP1, CTDSP2, CTSC, CTTNBP2, CYP26B1, CYP27C1, CYYR1, DCX, DDX39B, DECR1, DEK, DENND1B, DEPDC1B, DIAPH2, DIPK1C, DIRAS3, DISP3, DMD, DSG2, EFNB2, EFS, ELL2, EMID1, EPHA3, EYA2, FAAH2, FABP7, FAM111B, FAM114A1, FAM162A, FAM184B, FAM216A, FAM228A, FAR2, FBXO2, FEZF1, FKBP2, FOSL2, FOXP4, FRMPD4, FUCA2, FXYD7, FZD2, FZD7, G6PC3, GABRB2, GABRG2, GAS2L3, GFRA1, GOLGA8A, GPC6, GPR156, GPR158, GPR85, GPRIN3, GRID2, H1-3, H1-4, H1-5, H2AC11, H2AC12, H2AC20, H3C4, H4C3, HELLS, HES6, HEXB, HIGD1A, HMGB2, HNRNPA1L3, HOPX, HPCAL4, HTRA1, ICMT, IFI44L, IGDCC3, IGDCC4, IGF2BP1, IGF2BP3, IGFBPL1, IGSF1, IL1RAPL2, INSM1, IPCEF1, IQCJ-SCHIP1, ISYNA1, ITGA6, JAM2, JDP2, KCNB1, KCNK12, KCNMB2, KDELR3, KLHDC8A, KLHL34, LAGE3, LARGE1, LHFPL6, LHX9, LIN7B, LIPA, LMO2, LONRF2, LOX, LOXL1, LPCAT1, LRP11, LRRN2, LUC7L2, MAF, MAP3K13, MAP7D2, METRNL, MGMT, MICOS10, MICOS13, MIS18BP1, MLC1, MPP1, MROH8, MT-ATP8, MT-ND6, MTMR1, MTMR2, MUC6, MXD3, MYADM, MYCL, MYH9, MYO1C, NAA10, NBPF9, NEK7, NELL2, NEUROD2, NHERF1, NHERF2, NHLH1, NMRAL1, NPAS2, NPAS4, NR6A1, NRARP, NRM, NRP1, NT5DC3, NUAK2, ONECUT2, ONECUT3, OOEP, OTX2, OXA1L, PAM, PATJ, PCDH19, PCDHA12, PCDHB15, PCSK1, PCSK2, PCSK6, PHF24, PHKA2, PHOX2A, PIP5K1B, PITRM1, PLCH1, PLEKHA7, PLXDC2, PMCH, PPIC, PPP1R13B, PPP6C, PQBP1, PRDM12, PREX1, PRIM2, PRKN, PRMT6, PRR16, PRSS23, PRTG, PSAT1, PSMG3, PTGR1, PTH1R, PTPRZ1, PXDNL, RAB11FIP2, RAB32, RAI14, RAI2, RARRES2, RASGRF1, RASGRF2, RBAK-RBAKDN, RBIS, RELN, RETREG1, RGS6, RGS7BP, RHOU, RNF138, RNF175, RNFT1, RPS10, RSPO1, RSPO2, S100A10, SACK1D, SALL4, SAMD5, SATL1, SCG2, SCN1A, SCUBE3, SDC1, SEMA3E, SEPTIN1, SERTAD1, SEZ6L2, SFRP2, SGSM3, SHC1, SHC2, SHC3, SHMT2, SHOC1, SLC17A6, SLC1A2, SLC20A1, SLC25A24, SLC37A1, SLC38A2, SLC39A14, SLC5A4, SLC6A15, SLC6A17, SLC7A3, SLC9B1, SLITRK1, SMOC1, SNTG1, SOX3, SPATA7, SPG21, SPOCK1, SPP1, STC1, STK24, STT3B, STX3, SULF2, SYNDIG1, TBC1D5, TBCC, TCF3, TEAD2, TENM1, TGIF2, TH, THBS2, TLNRD1, TMEM151A, TMEM200A, TMEM38B, TMEM74B, TMSB15A, TNC, TNFRSF1A, TNNI1, TP53, TPBG, TRAF3, TRIM59, TRIM73, TRPC5, TSHR, TSHZ2, TUB, TUBA1C, TVP23A, UBE2C, UCP2, UHRF1, UNC5A, UTP4, VASN, VEGFC, WEE1, XYLT1, ZBED1, ZBTB16, ZBTB38, ZBTB47, ZC3H12B, ZCCHC12, ZCCHC2, ZFP36, ZFYVE9, ZIC2, ZIC5, ZNF582, ZNRD2, ZSCAN5A

Column: mmc19.xlsx-Sheet1-Unnamed_2
Genes (34): ALDH5A1, ANXA1, ATP1A1, ATP2B1, ATP9A, ATXN2, BIRC6, CAT, CHD7, CORO1A, CRMP1, CTNND2, CTR9, CYFIP1, DOCK1, DPYSL2, EIF5A, ELAVL2, FOXG1, GLO1, HRAS, LAS1L, MYH9, NBEA, NPTN, NRCAM, PAK1, PCCA, PPP3CA, PSD3, PTBP2, SLC1A2, SLC25A12, SND1

Column: mmc19.xlsx-Sheet1-Unnamed_12
Genes (56): ACO2, ATL1, ATP5F1A, ATP5F1C, ATP6V0A1, BPTF, BRD2, CACNA2D2, CAD, CYC1, DTYMK, EFNB1, EXOSC5, FDFT1, GATB, GFER, GLS, GLUD1, GLUL, GOT2, GPT2, HK1, HPRT1, IGBP1, KIDINS220, KIF4A, LETM1, LMAN2L, MDH2, MORC2, MTMR1, NDUFB11, NECAP1, NFASC, NRAS, NUP37, PDHX, PRPS1, QARS1, RAD50, RBKS, SEC23A, SLC25A1, SLC25A22, SLC2A1, SLC30A9, SLC35B2, SMS, SPART, SV2A, TMEM11, TSEN34, UBR7, UQCRC2, VPS41, ZNF219

Column: mmc19.xlsx-Sheet1-Unnamed_19
Genes (62): ACTB, AHNAK, AKAP9, ANK2, ANKRD17, ATRX, CADPS, CAMK2D, CASK, CASKIN1, CDK13, CDK16, CHAMP1, CHD1, CRMP1, CTNND2, DDX23, DNM1, DPYSL2, DPYSL3, EP400, GLI3, GRIP1, GTF2I, H1-4, HECTD4, KIF1A, KMT2E, MAP1A, MAP1B, MAPT, MARK1, MARK2, MTSS2, NASP, NEO1, NF1, NIPBL, NLGN3, NUP133, PPFIA3, PRKCB, PSD3, RIMS1, SCAF4, SET, SETD2, SMARCA4, SON, SPTBN1, SRGAP3, SRRM2, SRSF11, STK39, SYN1, SYNJ1, TBR1, TLE3, TRIM33, UBAP2L, USP24, ZNF462

Column: mmc19.xlsx-Sheet1-Unnamed_29
Genes (46): ADAR, ALDH3A2, ALDOA, AP3B2, ARL3, BPTF, BUD13, CENPF, DCX, DPF2, DPYSL5, EFNB1, EPB41L1, FMN2, GDAP1, HNRNPC, IQSEC1, JAM3, KIDINS220, KIF21A, L1CAM, LIG3, LMNB1, MADD, MAPK8IP3, MAPRE2, NECTIN1, NSRP1, PHKA2, POLA1, PPP1R12A, RFC1, SALL2, SLC16A2, SMARCC1, SV2A, TCOF1, TIAM1, TNIK, TRIM36, TRIM71, TUBA1A, TUBB2B, UBA1, VANGL2, YAP1

Column: mmc19.xlsx-Sheet1-Unnamed_35
Genes (37): AKAP9, ARHGEF2, CACNA2D3, CD99L2, CHRM3, CLCN4, CSMD1, CSMD2, CTTNBP2, DMD, FRMPD4, GABRB2, GABRG2, GPC6, GPR85, GRID2, IL1RAPL2, KCNB1, LIN7B, MYH9, NAA10, NPAS2, PATJ, PCDH19, PCDHA12, PREX1, PRKN, RELN, SCN1A, SEZ6L2, SGSM3, SLC1A2, SLC7A3, TBC1D5, TRPC5, ZBTB16, ZBTB47

Column: mmc19.xlsx-Sheet1-Unnamed_43
Genes (117): ACSL4, AHR, ANKRD45, ANO5, ARL6IP6, ASL, ASS1, ATP2B3, AXL, BAMBI, BCAT2, BCL2L1, BDNF, BHLHE22, BIRC5, BMI1, CALB2, CALU, CBFB, CD59, CDC25C, CENPF, CEP55, CHD5, CKAP4, CNDP2, CRABP2, CREB3L1, CYP26B1, DCX, DECR1, DEPDC1B, DIAPH2, EPHA3, FAAH2, FABP7, FOSL2, FZD2, G6PC3, GPR158, H1-4, H4C3, HELLS, HEXB, HTRA1, IQCJ-SCHIP1, ISYNA1, ITGA6, KCNMB2, LAGE3, LARGE1, LONRF2, LRRN2, MAF, MGMT, MICOS13, MLC1, MTMR1, MTMR2, MUC6, NEUROD2, NHLH1, NPAS4, NUAK2, OTX2, OXA1L, PAM, PHOX2A, PIP5K1B, PITRM1, PLCH1, PMCH, PPP1R13B, PQBP1, PRMT6, PRR16, PSAT1, PTGR1, PTH1R, RASGRF1, RETREG1, RGS6, RNF138, RSPO2, S100A10, SALL4, SEMA3E, SERTAD1, SHC2, SHMT2, SLC17A6, SLC20A1, SLC25A24, SLC39A14, SLC6A15, SLC6A17, SLITRK1, SMOC1, SOX3, SPATA7, SPG21, STK24, STT3B, TBCC, TCF3, TH, THBS2, TMEM200A, TP53, TRAF3, TSHR, TUBA1C, XYLT1, ZCCHC12, ZFYVE9, ZIC2, ZIC5

Column: mmc20.xlsx-Sheet1-Protein
Genes (5): ATP5PF, F10, F7, F8, F9

Column: mmc22.xlsx-Sheet1-Unnamed_1
Genes (1698): AAAS, AAK1, ABCA2, ABCF1, ABI1, ABI2, ABL1, ABL2, ABLIM1, ACACA, ACAP2, ACBD3, ACIN1, ACLY, ACSS2, ACTB, ACTR10, ADAM10, ADAM9, ADAR, ADCY2, ADCY6, ADD1, ADGRL2, ADGRL3, ADNP, AFAP1, AFDN, AGAP1, AGAP3, AGFG1, AHCTF1, AHCYL2, AHNAK, AIDA, AIFM1, AJM1, AJUBA, AKAP12, AKAP13, AKAP17A, AKAP8L, AKAP9, AKT1S1, AKTIP, ALB, ALDH3A2, ALDOA, ALKBH5, ALMS1, ALS2, AMER1, AMER2, AMPD2, ANAPC1, ANK2, ANK3, ANKHD1, ANKIB1, ANKRD17, ANKRD34A, ANKS1A, ANKZF1, ANLN, ANP32A, ANP32B, ANTXR1, AP3B2, APBA2, APC, APEH, API5, ARAF, ARAP1, ARFGAP1, ARFGAP2, ARFGEF3, ARFIP1, ARGLU1, ARHGAP12, ARHGAP17, ARHGAP21, ARHGAP23, ARHGAP32, ARHGAP33, ARHGAP35, ARHGAP39, ARHGEF12, ARHGEF2, ARHGEF40, ARHGEF7, ARID1A, ARID1B, ARID3A, ARID4B, ARK2N, ARL2, ARL3, ARPC5L, ARVCF, ASAP1, ASAP3, ASH2L, ASMTL, ASPH, ATAT1, ATF2, ATF7IP, ATG9A, ATL1, ATN1, ATP2B1, ATP5IF1, ATRX, ATXN2, ATXN2L, AUTS2, AZIN2, BABAM1, BAD, BAG3, BAG6, BAIAP2, BANF1, BASP1, BAZ1B, BAZ2A, BCAS3, BCL11A, BCL11B, BCL2L12, BCL9, BCLAF1, BCLAF3, BCR, BEND3, BEND5, BICD2, BIN1, BLTP1, BLTP3A, BLTP3B, BNIP3L, BOD1L1, BPTF, BRAF, BRD1, BRD3, BRD4, BRD9, BRSK1, BRSK2, BSG, BSN, BUD13, BYSL, BZW2, C11orf96, C1orf21, C1orf226, C1orf35, C2CD4C, C2CD5, C9orf78, CAAP1, CACNA1H, CACTIN, CAD, CADM4, CADPS, CALD1, CAMK2B, CAMK2D, CAMK2G, CAMKK2, CAMKV, CAMSAP1, CAMSAP2, CAMSAP3, CANX, CAP1, CAP2, CARHSP1, CARMIL1, CASC3, CASK, CASKIN1, CAST, CASZ1, CBARP, CBL, CBX1, CBX3, CBX5, CCDC136, CCDC167, CCDC6, CCDC8, CCDC86, CCDC88A, CCDC88C, CCDC9, CCDC97, CCM2, CCNK, CCNL1, CCNY, CCNYL1, CCP110, CCSAP, CD276, CD2BP2, CD37, CDC23, CDC26, CDC42EP4, CDCA5, CDK1, CDK11B, CDK12, CDK13, CDK14, CDK16, CDK17, CDK18, CDK2, CDK5, CDK7, CDK9, CDS2, CDYL, CELSR3, CEND1, CENPA, CENPC, CENPF, CENPV, CEP135, CEP170, CEP170B, CEP250, CETN2, CFL1, CHAF1A, CHAF1B, CHAMP1, CHD1, CHD3, CHD4, CHD7, CHERP, CHKB, CHLSN, CHMP3, CHRAC1, CHTF18, CIAPIN1, CIC, CIRBP, CKB, CLASP1, CLASP2, CLASRP, CLCN6, CLIC6, CLIP2, CLK3, CLNS1A, CLTC, CLVS2, CNKSR2, CNOT12, COASY, COIL, COL19A1, CPSF6, CPSF7, CRABP1, CRACD, CREB1, CREBBP, CRIP2, CRK, CRKL, CRMP1, CROCC, CRTC1, CRTC3, CSDC2, CSNK1E, CSRP1, CTNNA1, CTNNA2, CTNNB1, CTNND1, CTNND2, CTPS1, CTR9, CTTN, CTTNBP2NL, CUEDC1, CUL2, CUL3, CWC22, CXADR, CXCR4, CXorf38, DAB2IP, DACH1, DACT3, DBN1, DBNL, DCAF1, DCAF10, DCAF5, DCAF8, DCC, DCLK1, DCLK2, DCP1A, DCP1B, DCX, DDA1, DDB2, DDHD1, DDX17, DDX21, DDX23, DDX24, DDX3X, DDX41, DDX42, DDX46, DDX51, DDX54, DEK, DENND1A, DENND5B, DGKD, DHX16, DHX29, DHX57, DICER1, DIDO1, DIP2B, DIS3L2, DKC1, DLG4, DLG5, DLGAP1, DLGAP4, DMAP1, DMWD, DMXL2, DNAJB2, DNAJC17, DNAJC5, DNAJC6, DNAJC9, DNM1, DNM1L, DNM3, DNMT1, DNMT3A, DNPH1, DOCK6, DOCK7, DOT1L, DPF2, DPPA4, DPYSL2, DPYSL3, DPYSL5, DROSHA, DSN1, DSP, DTD1, DTNA, DUT, DVL2, DYNC1I2, DYNC1LI1, DYNC1LI2, DYRK1B, EAPP, ECT2, EDC4, EDF1, EEF1D, EEF1G, EEF2, EFHD2, EFNB1, EFNB3, EFS, EFTUD2, EHBP1, EI24, EIF3A, EIF3B, EIF3CL, EIF3D, EIF3G, EIF4B, EIF4E, EIF4EBP1, EIF4EBP2, EIF4ENIF1, EIF4G1, EIF4G2, EIF4G3, EIF4H, EIF5, EIF5B, ELAVL1, ELAVL4, ELFN1, ELOA, EMC1, EML1, EML3, EML4, EMSY, ENAH, ENO1, ENSA, EP400, EPB41, EPB41L1, EPB41L2, EPB41L3, EPB41L4A, EPB41L5, EPHA2, EPHB2, EPN1, EPN2, EPPK1, EPRS1, EPS15L1, EPS8, ERC1, ERCC5, ERF, ESF1, ESYT1, ETV6, EVL, EXOC1, EXOC7, EXOSC7, F11R, FAF1, FAM110B, FAM117B, FAM171A2, FAM193A, FAM53C, FARP1, FASN, FAT1, FAT4, FBXL20, FBXO42, FCHO2, FGD1, FGF13, FIP1L1, FKBP15, FKBP4, FLCN, FLII, FLNC, FMN2, FMNL2, FNBP1, FNBP1L, FNBP4, FOXK1, FOXK2, FRMD4A, FSCN1, FSD1, FTH1, FTSJ3, FUBP1, FUNDC2, FYTTD1, FZD3, G3BP1, G3BP2, GAB2, GAP43, GAPDH, GAPVD1, GATAD2A, GATAD2B, GBF1, GCFC2, GDAP1, GFPT1, GGA3, GIGYF1, GIGYF2, GINS2, GIT1, GJA1, GLCCI1, GLI3, GLYR1, GMPPB, GNAS, GOLGA4, GOLIM4, GORASP1, GORASP2, GPALPP1, GPATCH8, GPCPD1, GPN1, GPR161, GPRASP2, GPRC5C, GPRIN1, GPRIN3, GPS1, GPSM1, GRIP1, GRIPAP1, GRK6, GSE1, GSK3A, GTF2F1, GTF2F2, GTF2I, GTF3C1, GTF3C4, GTPBP1, GYG2, GYS1, H1-10, H1-2, H1-3, H1-4, H1-5, H2AX, H2BC21, H3C2, H4C1, HABP4, HACD3, HAT1, HAUS6, HCFC1, HCN3, HCN4, HDAC1, HDAC2, HDAC4, HDAC6, HDAC7, HDGF, HDGFL2, HDGFL3, HDLBP, HECTD1, HECTD4, HECW1, HECW2, HELLS, HELZ, HERC1, HIRIP3, HJURP, HMGA1, HMGA2, HMGCS1, HMGN3, HNRNPA0, HNRNPA1, HNRNPA2B1, HNRNPA3, HNRNPC, HNRNPD, HNRNPH1, HNRNPH3, HNRNPK, HNRNPLL, HNRNPM, HNRNPU, HNRNPUL1, HNRNPUL2, HOMER3, HP1BP3, HRNR, HSF1, HSP90AA1, HSP90AB1, HSPA12A, HSPA4, HSPB1, HSPD1, HSPH1, HTATSF1, HTT, HUWE1, IARS1, ICE1, ID4, IGF1R, IGF2BP1, IGF2BP2, IGF2BP3, IGF2R, ILDR2, ILF3, INA, INCENP, ING5, INPP5E, INPP5F, INPP5J, INTS1, INTS3, IPO5, IQSEC1, IRF2BP1, IRF2BP2, IRF2BPL, IRS2, ISCU, ITPRID2, ITSN1, IWS1, JAM2, JAM3, JMJD1C, JPT1, JPT2, JUND, KANSL1, KANSL3, KAT6A, KAT7, KAZN, KBTBD11, KCTD12, KCTD15, KDM1A, KDM2A, KDM2B, KDM3B, KDM5B, KDM5C, KHDRBS1, KHSRP, KIAA0930, KIAA1143, KIAA1217, KIAA1671, KIDINS220, KIF1A, KIF1B, KIF1C, KIF21A, KIF21B, KIF3A, KIF4A, KIFAP3, KLC1, KLC2, KLC4, KLF3, KLHL4, KMT2A, KMT2D, KMT2E, KRI1, KRT1, KRT2, KRT8, KSR1, KTN1, L1CAM, LAMA5, LAMTOR1, LARP1, LARP1B, LARP4, LARP4B, LARP7, LASP1, LBR, LDB1, LDB2, LDLRAP1, LEMD2, LENG8, LEO1, LIG1, LIG3, LIMA1, LIMCH1, LIMD1, LIMD2, LIMK1, LIN28A, LLGL1, LMF2, LMNA, LMNB1, LMNB2, LMTK3, LRFN4, LRRC47, LRRC4B, LSM14A, LUC7L, LUC7L2, LUC7L3, LZTS1, LZTS2, MACF1, MACROH2A1, MAD1L1, MADD, MAGED2, MAGI1, MAGI2, MAGI3, MAP1A, MAP1B, MAP1S, MAP2, MAP2K2, MAP3K1, MAP3K2, MAP3K7, MAP4, MAP4K4, MAP6, MAP7, MAP7D1, MAPK1, MAPK3, MAPK7, MAPK8IP3, MAPKAP1, MAPRE1, MAPRE2, MAPRE3, MAPT, MARCKS, MARCKSL1, MARK1, MARK2, MARK3, MAST2, MATR3, MAVS, MBD1, MBD3, MCF2L, MCM2, MCM3, MCMBP, MCRS1, MDC1, MECP2, MED1, MELK, MEPCE, METTL16, MFAP1, MFF, MGA, MGMT, MIA2, MIA3, MICAL3, MID1, MIEF1, MIIP, MIOS, MKI67, MLF1, MLF2, MLLT1, MLLT11, MOCS3, MORC2, MORF4L2, MPDZ, MPHOSPH8, MPP2, MPRIP, MRC2, MRPS16, MSANTD2, MSANTD3, MSANTD4, MSH6, MSI1, MSL1, MSL3, MSLN, MTA1, MTA3, MTCL2, MTCL3, MTDH, MTFR1L, MTMR12, MTMR2, MTSS2, MTX3, MVB12B, MVD, MXRA7, MYBBP1A, MYCBP2, MYEF2, MYH10, MYH9, MYL9, MYO18A, MYO5A, MYO9B, MZT2B, N4BP1, NAA10, NAB2, NACA, NACAD, NAGK, NANS, NAP1L1, NAP1L4, NASP, NAV1, NAV2, NBEA, NCAM1, NCAPG, NCAPH2, NCK1, NCK2, NCKIPSD, NCOA2, NCOA3, NCOA5, NCOR1, NCOR2, NDRG1, NDRG2, NECTIN1, NEDD4L, NEFM, NEK1, NELFE, NEO1, NES, NEURL4, NF1, NFIL3, NFRKB, NGEF, NHERF1, NHSL1, NHSL3, NIBAN2, NIPBL, NISCH, NKAP, NKTR, NLGN2, NLGN3, NMT1, NOC2L, NOLC1, NOM1, NONO, NOP2, NOP56, NOP58, NOPCHAP1, NPM1, NRBP1, NSFL1C, NSRP1, NSUN2, NUCB1, NUCKS1, NUCLEOLIN, NUF2, NUFIP2, NUMA1, NUMBL, NUP133, NUP153, NUP155, NUP160, NUP188, NUP210, NUP214, NUP88, NUP93, NUP98, NYAP2, OGA, OGFR, OSBP, OSBPL8, OTUD4, OTUD5, OTUD7B, OXSR1, PABIR1, PABIR2, PABPN1, PACS1, PACS2, PACSIN2, PAICS, PAIP1, PAK1, PAK2, PAK4, PAK5, PALLD, PALM, PALM2AKAP2, PANK2, PARD3, PARP1, PATL1, PAXBP1, PAXX, PBDC1, PBRM1, PCBP1, PCBP2, PCDH1, PCF11, PCIF1, PCLO, PCM1, PCNP, PCNX3, PCYT1A, PDAP1, PDCD4, PDCD5, PDHA1, PDIA6, PDLIM4, PDLIM5, PDPK1, PDS5A, PDS5B, PDZD8, PEA15, PEG10, PELO, PELP1, PEX5L, PFDN4, PFKFB2, PFKP, PGAM1, PGBD5, PGK1, PGM1, PGM2L1, PGM3, PGRMC1, PGRMC2, PHACTR2, PHACTR4, PHF10, PHF2, PHF21A, PHF3, PHF6, PHF8, PHIP, PHKA2, PHLDB1, PHRF1, PHYHIPL, PI4K2A, PI4KA, PI4KB, PIAS1, PIK3C2A, PIK3C2B, PIKFYVE, PIP4P1, PITPNC1, PJA1, PKM, PKN1, PKN2, PKP4, PLCD1, PLCG1, PLCH1, PLCH2, PLCL1, PLCL2, PLEC, PLEKHA5, PLEKHA6, PLEKHA7, PLEKHO1, PLIN3, PLPP6, PLPPR3, PML, PNISR, PNKP, PNMA8A, PNN, PNPLA6, PODXL2, POGZ, POLA1, POLD3, POLDIP3, POLR2A, POLR3C, POU3F2, POU3F3, PPAN, PPFIA1, PPFIA3, PPHLN1, PPIG, PPIL4, PPIP5K1, PPIP5K2, PPM1E, PPM1H, PPP1CB, PPP1R12A, PPP1R14B, PPP1R14C, PPP1R18, PPP1R2B, PPP1R35, PPP1R3D, PPP1R3G, PPP1R7, PPP2CB, PPP2R5D, PPP2R5E, PPP3CB, PPP3CC, PPP4R3A, PPP6R3, PRAG1, PRCC, PRDM16, PRDM2, PRICKLE2, PRKAA1, PRKAB2, PRKACA, PRKACB, PRKAR1A, PRKAR2A, PRKAR2B, PRKCA, PRKCB, PRKCG, PRKCI, PRKD1, PRKDC, PRKRA, PRMT3, PROSER2, PROX1, PRP4K, PRPF3, PRPF31, PRPF38A, PRPF38B, PRPF40A, PRPSAP2, PRR36, PRRC2A, PRRC2B, PRRC2C, PRRT2, PSD3, PSEN1, PSIP1, PSMA3, PSMA5, PSMD1, PSMD2, PSMF1, PTBP1, PTBP2, PTBP3, PTDSS1, PTDSS2, PTGES3, PTK2, PTMA, PTPN12, PTPN13, PTPRA, PTPRN2, PTPRZ1, PTTG1, PUM2, PURB, PWP1, PWWP2A, PYGB, PYGO2, QSER1, R3HCC1, R3HDM1, R3HDM2, RAB11FIP2, RAB1A, RAB8A, RABEP1, RABGAP1, RABGEF1, RABL6, RAD23A, RAD23B, RAD50, RAF1, RAI14, RALBP1, RALGAPA1, RALGPS2, RALY, RAMAC, RAN, RANBP1, RANBP2, RANBP3, RANGAP1, RAP1GAP, RAPGEF1, RAPGEF2, RAPGEF6, RASAL2, RASGRP2, RAVER1, RB1, RBBP6, RBM10, RBM12, RBM12B, RBM14, RBM15, RBM15B, RBM17, RBM25, RBM26, RBM27, RBM33, RBM39, RBM5, RBM6, RBM8A, RBMX, RBMX2, RBMXL1, RBSN, RCAN1, RCC1, RCOR2, REEP2, RELCH, REM2, REPS1, RERE, RETREG2, RETREG3, REXO1, RFC1, RFTN1, RFX7, RGS12, RIC8A, RIMS1, RIMS2, RIMS3, RIOK1, RIPOR2, RMDN3, RMI2, RNF113A, RNF169, RNF185, RNF20, RNPC3, RNPS1, ROBO1, RPGR, RPL12, RPL14, RPL15, RPL18A, RPL23A, RPL4, RPLP0, RPLP2, RPRD1A, RPRD1B, RPRD2, RPS10, RPS17, RPS2, RPS26, RPS27, RPS3, RPS6, RPS6KA1, RPS6KA6, RPS6KB1, RPS6KC1, RPTOR, RRAS2, RRBP1, RRM2, RRP36, RSF1, RSL1D1, RSRC1, RSRC2, RTKN, RTN1, RTN3, RTN4, RUFY3, SAFB, SAFB2, SALL2, SAMD1, SAMD4B, SAMTOR, SAP130, SAP30, SAP30BP, SBF1, SCAF1, SCAF11, SCAF4, SCAF8, SCAP, SCARF2, SCML2, SCNM1, SCRIB, SDAD1, SDC2, SEC16A, SEC22B, SEC31A, SEC61B, SEC62, SEMA4B, SEMA4G, SENP1, SENP3, SEPTIN2, SEPTIN5, SEPTIN7, SEPTIN9, SERINC1, SERPINH1, SET, SETD2, SEZ6L, SF1, SF3B1, SF3B2, SFPQ, SFSWAP, SGIP1, SGPP1, SGTA, SH2B2, SH3BP4, SH3GL1, SH3GLB2, SH3PXD2A, SHANK2, SHB, SHC3, SHROOM2, SHROOM4, SIN3A, SIN3B, SIPA1L1, SIPA1L2, SIRPA, SIRT2, SIRT6, SKIC2, SKP1, SLAIN2, SLC16A1, SLC16A2, SLC16A3, SLC2A1, SLC35B2, SLC35H1, SLC39A10, SLC39A7, SLC4A1AP, SLC4A4, SLC4A7, SLC4A8, SLC8A2, SLC9A1, SLTM, SLU7, SLX4IP, SMAD1, SMAP1, SMARCA2, SMARCA4, SMARCA5, SMARCAD1, SMARCC1, SMARCC2, SMC1A, SMC3, SMC4, SMCR8, SMG9, SMN1, SMPD3, SMYD3, SNAP91, SNAPIN, SND1, SNIP1, SNRNP200, SNRNP70, SNTA1, SNTB1, SNTB2, SNW1, SNX17, SNX4, SON, SORBS1, SORBS2, SORBS3, SORT1, SOS1, SOX1, SOX13, SOX2, SOX3, SOX5, SP3, SPAG9, SPAST, SPATA13, SPATA18, SPDL1, SPECC1L, SPEN, SPINDOC, SPIRE1, SPNS1, SPTAN1, SPTBN1, SPTBN2, SRC, SRCAP, SRCIN1, SREK1, SRF, SRGAP1, SRGAP2, SRGAP3, SRP72, SRPK1, SRPK2, SRRM1, SRRM2, SRRT, SRSF1, SRSF10, SRSF11, SRSF12, SRSF2, SRSF3, SRSF4, SRSF5, SRSF6, SRSF7, SRSF8, SRSF9, SSB, SSR1, SSRP1, STAM, STIM1, STIP1, STK10, STK11, STK11IP, STK32C, STK39, STMN1, STOML2, STRIP1, STRN3, STT3B, STUB1, STX1B, STX4, STX7, SUB1, SUDS3, SUGP1, SUGP2, SUPT20H, SUPT5H, SURF2, SURF6, SV2A, SVIL, SYAP1, SYN1, SYNE1, SYNJ1, SYNRG, SYT6, SZRD1, TADA3, TAF12, TAF4, TAGLN3, TANK, TAOK1, TARBP2, TARS1, TASOR2, TBC1D10B, TBC1D22B, TBC1D4, TBC1D5, TBC1D9B, TBCB, TBCK, TBR1, TCEA1, TCEAL2, TCEAL3, TCF20, TCF4, TCOF1, TELO2, TERF1, TERF2, TERF2IP, TEX2, TFAM, TFAP4, TFIP11, TFPT, TH, THOC5, THRAP3, THUMPD1, TIAM1, TIAM2, TIMELESS, TJAP1, TJP1, TJP2, TJP3, TLE1, TLE3, TLE4, TLE5, TLK2, TLN2, TMCC1, TMEM163, TMEM169, TMEM192, TMEM201, TMEM230, TMEM245, TMPO, TMX1, TNIK, TNRC18, TOE1, TOM1, TOMM20, TOMM70, TOP1, TOP2A, TOP2B, TOR1AIP1, TP53, TP53BP1, TP53BP2, TP53I11, TPD52, TPD52L2, TPI1, TPPP, TPR, TPX2, TRA2A, TRA2B, TRAFD1, TRAM1, TRAPPC12, TRIM2, TRIM24, TRIM28, TRIM33, TRIM36, TRIM71, TRIO, TRIOBP, TRIP10, TRIP12, TRPS1, TSC2, TSC22D4, TTC28, TTC33, TTLL12, TTYH1, TTYH3, TUBA1A, TUBB, TUBB2B, TUBGCP3, TUT4, TXLNA, U2AF2, U2SURP, UBA1, UBA2, UBA52, UBAC1, UBAP1, UBAP2L, UBE2E3, UBE2J1, UBE2O, UBL4B, UBL7, UBQLN4, UBR4, UBR5, UBXN7, UCKL1, UFD1, UFL1, UIMC1, ULK1, UNC13B, UNC5B, UNCX, USF1, USO1, USP10, USP16, USP24, USP36, USP39, USP42, USP47, USP5, USP7, USP8, UTP18, UTP3, VAMP4, VANGL2, VCAN, VCX3A, VDAC1, VDAC2, VGF, VGLL4, VIM, VIPAS39, VIRMA, VPS4A, VPS4B, WAC, WAPL, WASHC2A, WASHC2C, WASL, WBP11, WDR20, WDR37, WDR4, WDR43, WDR44, WDR47, WDR7, WDR77, WEE1, WFS1, WIPF3, WIPI2, WIZ, WNK1, WNK2, WNK3, WRAP53, WRNIP1, WWP2, XKR7, XPC, XPR1, XRCC6, XRN2, YAP1, YBX1, YEATS2, YJU2, YJU2B, YLPM1, YRDC, YTHDC1, YWHAG, YWHAQ, ZBTB16, ZBTB21, ZC2HC1A, ZC3H11A, ZC3H13, ZC3H15, ZC3H18, ZC3HAV1, ZC3HC1, ZCCHC8, ZCRB1, ZDHHC5, ZFAND3, ZFC3H1, ZFHX3, ZFP36L1, ZFP91, ZFYVE19, ZKSCAN1, ZKSCAN4, ZKSCAN8, ZMYM2, ZMYM4, ZMYND8, ZNF148, ZNF185, ZNF219, ZNF292, ZNF316, ZNF318, ZNF326, ZNF358, ZNF423, ZNF462, ZNF516, ZNF521, ZNF532, ZNF579, ZNF608, ZNF609, ZNF618, ZNF638, ZNF652, ZNF660, ZNF687, ZNF711, ZNF768, ZNF784, ZNF830, ZNRF1, ZNRF2, ZRANB2, ZRSR2, ZSCAN18, ZSWIM8, ZYX
